Gene lists read by software from the paper's tables and supplementary files (Rummagene). Names were converted to human gene symbols, whatever the organism studied; row order is not kept.

Genes (73): ADM2, ADM5, APLN, CARTPT, CHGB, CORT, EDN1, EDN2, EDN3, FURIN, GALP, GAST, GHRL, GIP, GLA, GRP, HAMP, IAPP, IGF1, IGF2, INS, INSL3, INSL5, INSL6, KISS1, MED1, MED14, MED23, MICU1, NEU1, NEU2, NMB, NMS, NMU, NPB, NPFF, NPS, NPVF, NPW, NPY, OSTN, PCSK1, PCSK1N, PCSK2, PCSK4, PCSK5, PCSK6, PCSK7, PCSK9, PDGFA, PDGFB, PDGFD, PDYN, PENK, PMCH, PNOC, PRLH, PROK2, PTF1A, PYY, SCG2, SCG3, SMS, TRH, UCN, UCN2, UCN3, UTS2, UTS2B, VEGFC, VEGFD, VGF, VIP
Column: 1471-2164-13-582-S4.doc-0-Symbol
Caption: microarrays. The sources and main features of these experiments are provided [see Additional file **4**]  Additional file 4Table S1. Main features of the 35 microarray experiments analyzed  Click here for file

Genes (39): ADM5, CARTPT, CHGB, EDN1, GALP, GAST, GHRL, GLA, HAMP, IAPP, IGF1, IGF2, INS, INSL3, MED1, MED14, MED23, NEU1, NEU2, NMB, NMU, NPW, NPY, PCSK1, PCSK1N, PCSK2, PCSK7, PDGFA, PDYN, PENK, PMCH, PNOC, PTF1A, SCG2, SCG3, SMS, UTS2, VEGFC, VEGFD
Column: 1471-2164-13-582.nxml--Symbol
Caption: The query of Affymetrix Porcine Genome Array identified 77 probes representing 56 prohormone and **3**  Differentially expressed prohormone and prohormone convertase genes (P-value < 0.005) across 35 microarray experiments by tissue classProhormoneADM5ADMLANFANFBANFCAUGNCARTCCKNCMGACOLICRSP1CRSP2CRSP3EDN1GALAGALPGASTGHRLGLUCGON1HEPCIAPPIGF1IGF2INSINSL3MCHMOTINEU1NEU2NMBNMUNPWNPYOREXPACAPAHOPCSK1NPDGFAPDYNPENKPNOCPTHRPTHYREL1SCG1SCG2SCG3SECRSMSTKN1TKN4TKNKUTS2VEGFCVEGFDTotalProhormone ConvertasePCSK1PCSK2PCSK7

Genes (38): ADM5, CARTPT, CHGB, EDN1, GALP, GAST, GHRL, GLA, HAMP, IAPP, IGF1, IGF2, INS, INSL3, MED1, MED14, MED23, NEU1, NEU2, NMB, NMU, NPW, NPY, PCSK1, PCSK2, PCSK7, PDGFA, PDYN, PENK, PMCH, PNOC, PTF1A, SCG2, SCG3, SMS, UTS2, VEGFC, VEGFD
Column: 1471-2164-13-582-S3.doc-0-Unnamed_0
Caption: The query of Affymetrix Porcine Genome Array identified 77 probes representing 56 prohormone and **3**  Additional file 3Table S3. Statistical significance P-value corresponding to the comparison between groups within experiment  Click here for file

Genes (31): ADM2, ADM5, APLN, CARTPT, CORT, EDN1, EDN2, EDN3, GALP, GAST, GHRL, GIP, GLA, GRP, HAMP, IAPP, IGF1, IGF2, INS, INSL3, INSL5, INSL6, KISS1, MED1, MED14, MED23, MICU1, NEU1, NEU2, NMB, PMCH
Column: 1471-2164-13-582.pdf-1-Symbol

Genes (9): FURIN, PCSK1, PCSK2, PCSK4, PCSK5, PCSK6, PCSK7, PCSK9, VIP
Column: 1471-2164-13-582.pdf-2-VGF

Paper: PMC3499383
